Paper: PMC12758200
Source: Rummagene, which extracts columns of genes from supplementary tables. Genes are given as human symbols even where the study used another organism, and not in the table's order.

Column: KAUP_A_2519054_SM3941.pdf-0-LAMTOR1_Cellular_response_to_amino_acid_stimulus
Genes (12): APOA2 CDC42EP4 LAMTOR1 TSSC4 APBB2 LAMTOR5 SERPINB6 RBM3 CDC26 FNIP2 SARNP PRRC1
